Paper: PMC11896437
Source: Rummagene, which extracts columns of genes from supplementary tables. Genes are given as human symbols even where the study used another organism, and not in the table's order.

Column: KJM2-38-403-s001.xlsx-ENCORI_hg19_CLIP-seq_miRNA-targ-geneID; KJM2-38-403-s001.xlsx-ENCORI_hg19_CLIP-seq_miRNA-targ-geneName
Genes (10): KCNC4 KDSR NLRX1 PISD PNPLA6 SPTBN2 TOGARAM1 TRIP10 TUBA1A ZBED6
